Paper: PMC7916572
Source: Rummagene, which extracts columns of genes from supplementary tables. Genes are given as human symbols even where the study used another organism, and not in the table's order.

Column: diagnostics-11-00273.nxml--Associated_Gene
Caption: of GAG level, as well as the enzyme activity (the deficient enzymes shown in **Table 1**)  General characteristics of MPSIDUAIDSSGSHNAGLUHGSNATGNSGALNSGLB1ARSBGUSBHYAL1
Genes (11): GLB1, GNS, ARSB, SGSH, GALNS, IDS, HGSNAT, HYAL1, GUSB, IDUA, NAGLU
